Paper: PMC4858041
Source: Rummagene, which extracts columns of genes from supplementary tables. Genes are given as human symbols even where the study used another organism, and not in the table's order.

Column: JVIM-29-1418-s001.docx-0-gene_symbol
Caption: Table S1. Private exonic sequence variants of the affected calf  Click here for additional data file
Genes (10): ME3, PRSS8, KLHL6, MYBPC1, FAF1, RPLP1, SEMA4C, RPS6KA5, IQSEC2, PARPBP
